Paper: PMC10946232
Gene lists read by software from the paper's tables and supplementary files (Rummagene). Names were converted to human gene symbols, whatever the organism studied; row order is not kept.

Column: pyae013_suppl_supplementary_tables_s2.xls-Sheet1-Predited_Targets_of_miR-129-5p
Genes (118): ABLIM1, ADARB1, AGO3, AKIRIN1, AMMECR1, ARID5B, ARK2C, ARL6IP6, ARPC5, ATG7, ATXN7, BBX, BKGD, C1RL, C1orf21, CACNG2, CALM1, CCDC43, CDC42EP3, CENPP, CLOCK, CMIP, COX15, CREB5, CREM, CSNK1G1, CTDSPL2, CYP20A1, DDHD1, DDX6, DLK1, DSE, EFR3A, ELAVL3, F13A1, FBXL4, FIGN, FRMD3, GAPVD1, GLUL, HIPK2, HOOK3, IFFO2, IFI44L, IGF1, IKZF2, JADE1, KCND2, KCTD20, KIAA1958, KLF7, KLHL28, KPNA4, LDB3, LMO7, MAN1A2, MAP2, MAPRE1, MED29, MTR, MYT1L, NFIA, NFIB, NFIC, NR2C2, NRXN1, NWD1, OSBPL8, OXNAD1, PBX1, PDS5A, POFUT1, POU2F2, PRDM1, PREPL, PRKCE, PSD3, RASSF6, RBFOX2, RBM41, RBMS3, REEP1, RNF38, RPS6KA5, RSBN1, RUNX1, SESN3, SGCD, SGK3, SHISA9, SLC1A2, SLC7A1, SLIT3, SMAD2, SMARCC1, SNX27, SP3, SPOP, TGIF2, THSD4, TOB2, TULP4, U2SURP, USP9X, WDFY3, WDR5B, WIPF2, WNT5A, XPNPEP3, ZBTB33, ZBTB44, ZFYVE16, ZMAT2, ZMAT3, ZNF268, ZNF609, ZNF618, ZNF704

Column: pyae013_suppl_supplementary_tables_s2.xls-Sheet1-Predicted_Targets_of_miR-92a-3p
Genes (70): AGO3, ARID1B, ARRDC3, ATP8B1, ATRX, ATXN3, CACNA1I, CAMK2A, CCNE2, CDK16, CPEB4, DCLK2, DENND4B, DNAJB12, EFR3A, ELOVL6, EVI5, FAAH2, FAM117B, FAM20C, FHL2, FOSL2, GLYR1, GOLGA3, GRAMD1B, HERPUD2, IKZF2, INSIG1, KCNC4, LDLRAD4, LIN54, LRCH1, MCOLN2, MTHFD2, NEO1, NPNT, PCDH11Y, PCDH9, PCMTD1, PDZD2, PER2, PITPNM2, PLEKHG3, POLK, PRDM15, PRRC2B, RABGAP1L, RAP1B, RASSF3, SETD7, SHOX, SLC12A5, SLC1A2, SLC38A11, SOCS5, SPOCK2, SPRYD4, STEAP2, SYT1, TBC1D12, TMEM255A, TNPO1, TP63, TRAF3, TRIP11, TSC1, WWP2, XPNPEP3, YIPF4, ZFHX3
